Paper: PMC9890019
Gene lists read by software from the paper's tables and supplementary files (Rummagene). Names were converted to human gene symbols, whatever the organism studied; row order is not kept.

Column: 2022_280786_LALONDE_TABLE6_SUPPL.csv--Gene
Genes (1615): AAMP, AARS1, AARS2, AASDHPPT, AATF, ABCB7, ABCC4, ABCE1, ABCF1, ABHD10, ABHD11, ABRAXAS2, ABT1, ACLY, ACO2, ACTL6A, ACTR10, ACTR2, ACTR6, ADAM17, ADAT2, ADAT3, ADSL, AFG2B, AGTR2, AHCY, AHR, AIFM1, AIRIM, AK2, AKR1B15, ALDOA, ALG1, ALG11, ALG14, ALG2, ALYREF, AMD1, AMELY, AMN1, ANAPC10, ANAPC11, ANKFN1, ANKLE2, ANO4, ANXA10, AOAH, AP2M1, AP2S1, AP4S1, ARFRP1, ARIH1, ARL15, ARL2, ARL5C, ARMC7, ARMCX5, ARPC4, ARRDC3, ASB12, ATIC, ATP1B3, ATP2A2, ATP5F1A, ATP5F1B, ATP5F1C, ATP5F1D, ATP5MF, ATP5PB, ATP6AP1, ATP6AP2, ATP6V0A2, ATP6V0B, ATP6V0C, ATP6V0D1, ATP6V1A, ATP6V1B2, ATP6V1C1, ATP6V1E1, ATP6V1F, ATP6V1G1, ATP6V1G3, ATP6V1H, ATPAF1, ATR, ATRIP, ATXN10, ATXN3L, AURKB, AUTS2, BAZ1A, BBIP1, BCAS2, BCCIP, BCL2, BCLAF1, BCS1L, BIRC2, BIRC3, BIRC5, BLTP2, BMP10, BMP2K, BOP1, BPTF, BPY2C, BRD4, BRF1, BRF2, BRIX1, BRMS1, BUB3, BUD23, BUD31, BZW2, C19orf53, C1QTNF2, C1orf146, C2CD5, C2orf15, C5orf58, C6orf62, CA5B, CABS1, CACNA2D1, CACNG3, CAD, CALB1, CALHM2, CALHM6, CAPZB, CARS1, CASK, CASP2, CBFB, CCDC15, CCDC47, CCNC, CCND3, CCNF, CCNH, CCNK, CCNYL1, CCT2, CCT3, CCT4, CCT5, CCT7, CCT8, CD200R1L, CDAN1, CDC123, CDC16, CDC20, CDC23, CDC26, CDC27, CDC37, CDC42, CDC45, CDC5L, CDC7, CDCA7L, CDIN1, CDIPT, CDK1, CDK6, CDK7, CDK9, CDKL4, CDKN2A, CDKN2C, CDS2, CDT1, CEBPZ, CENATAC, CENPA, CENPK, CENPM, CENPN, CENPP, CEP41, CEP83, CETN2, CFAP20, CFAP298, CFL1, CHAF1A, CHAF1B, CHCHD4, CHEK1, CHERP, CHMP2A, CHMP4B, CHMP6, CHN1, CHORDC1, CHTF8, CIAO1, CIAO2B, CIAO3, CIMIP6, CINP, CISH, CIT, CKAP5, CLASRP, CLNS1A, CLOCK, CLP1, CLTC, CMPK1, CMTR1, CMTR2, CNGA1, CNN3, CNOT3, CNTN6, COA3, COA6, COA7, COASY, COL21A1, COPA, COPB1, COPB2, COPE, COPS2, COPS5, COPS6, COPS8, COPZ1, COQ2, COQ3, COQ4, COQ5, COQ7, COX10, COX11, COX15, COX4I1, COX6B1, CPO, CPSF1, CPSF2, CPSF3, CPSF4, CRCP, CREM, CRLS1, CRNKL1, CSE1L, CSNK1A1, CSNK1G3, CSNK2B, CSTF1, CSTF3, CTC1, CTCF, CTDP1, CTNNBL1, CTPS1, CTU1, CTU2, CTXN2, CUL5, CWC22, CXCL12, CXXC1, CXXC5, DAD1, DAP3, DARS1, DARS2, DAXX, DBR1, DCBLD2, DCP2, DCPH1, DCPS, DCTD, DCTN4, DCTN5, DCTN6, DCUN1D1, DDIT4, DDIT4L, DDOST, DDX1, DDX10, DDX11, DDX18, DDX20, DDX21, DDX27, DDX39B, DDX3X, DDX3Y, DDX41, DDX42, DDX47, DDX49, DDX51, DDX54, DDX55, DDX56, DDX59, DDX6, DDX60, DEPDC5, DGCR8, DHDDS, DHODH, DHPS, DHX15, DHX16, DHX33, DHX35, DHX36, DHX37, DHX9, DIMT1, DIS3, DKC1, DLD, DLST, DMAP1, DMBT1, DMD, DNAAF10, DNAH14, DNAJA3, DNAJC11, DNAJC2, DNAJC9, DNASE2B, DNLZ, DNM2, DNMT1, DOHH, DOLK, DONSON, DPAGT1, DPH1, DPH3, DPH5, DR1, DSPP, DTL, DTYMK, DUS4L, DUT, DYNC1H1, DYNC1I2, DYNLRB1, DYNLRB2, E2F7, EAPP, EBF1, ECD, EED, EEF2, EEFSEC, EFTUD2, EIF1, EIF1AD, EIF1AX, EIF2AK4, EIF2B1, EIF2B2, EIF2B3, EIF2B4, EIF2B5, EIF2S1, EIF2S3, EIF3A, EIF3B, EIF3D, EIF3G, EIF3H, EIF3I, EIF3J, EIF4A3, EIF5, EIF5A, EIF6, ELAC2, ELL, ELMO1, ELOB, ELOF1, ELOVL4, ELP1, ELP3, ELP4, ELP5, ELP6, EMC2, EMC3, EMC4, EMC7, EMCN, ENO1, ENY2, EPDR1, EPHA6, EPRS1, ERAP2, ERCC1, ERCC2, ERCC3, ERG, ERH, ERO1B, ESPL1, ETF1, EXOC3, EXOC5, EXOSC2, EXOSC3, EXOSC4, EXOSC5, EXOSC6, EXOSC7, EXOSC8, EXOSC9, EZH2, FAAP100, FABP2, FAM120B, FAM3B, FAM50A, FANCB, FANCD2, FANCI, FANCL, FARS2, FARSA, FARSB, FASTKD5, FAU, FBL, FBXW11, FCER1A, FDPS, FDX2, FDXR, FEN1, FEV, FH, FIBP, FIP1L1, FKBP1A, FKTN, FLCN, FNBP1L, FNTA, FNTB, FPGS, FPGT, FRMD3, FSAF1, FSTL5, FTSJ3, G6PD, GABPA, GABPB1, GAK, GAPDH, GART, GATB, GCLC, GCNA, GEMIN4, GEMIN5, GEMIN6, GEMIN7, GEMIN8, GET3, GFER, GFPT1, GGCT, GGPS1, GHRHR, GINS1, GINS2, GINS3, GINS4, GLCCI1, GLOD4, GLRA2, GLRX5, GMPPB, GMPS, GNAL, GNB1L, GNL2, GNL3, GNL3L, GNPNAT1, GPKOW, GPN1, GPN2, GPR27, GPR63, GPS1, GPX4, GRB10, GRPEL1, GRWD1, GSKIP, GSPT1, GSS, GTF2A2, GTF2B, GTF2E1, GTF2E2, GTF2F2, GTF2H1, GTF2H3, GTF2H4, GTF3A, GTF3C1, GTF3C2, GTF3C4, GTF3C5, GTPBP10, GTPBP4, GUK1, H1-4, H2AC15, H2AC17, H2AZ1, HARS1, HAUS1, HAUS3, HAUS4, HAUS5, HAUS7, HCCS, HCFC1, HDAC3, HDAC9, HEATR1, HEATR3, HEMK2, HERPUD2, HFE, HGS, HINFP, HIRA, HJURP, HMGCS1, HNRNPA2B1, HNRNPC, HNRNPH1, HNRNPK, HNRNPL, HNRNPM, HNRNPU, HOXA11, HOXA3, HPGD, HSCB, HSD17B10, HSD17B11, HSPA14, HSPA9, HTATSF1, HTR2B, HUS1, HUWE1, HYCC1, HYOU1, HYPK, IARS1, ICA1, ICOS, IFNB1, IGBP1, IK, IL13RA1, IL2, IL6, ILF2, ILF3, IMP3, IMP4, IMPDH2, INCENP, INO80, INO80B, INTS11, INTS15, INTS2, INTS3, INTS4, INTS5, INTS6, INTS9, INVS, IPO11, IPO13, IQUB, ISCU, ISG20L2, ISY1, ITPK1, JAK2, KANSL3, KARS1, KAT8, KCNMB2, KDM5C, KDM5D, KDM6A, KDM8, KDSR, KERA, KIF11, KIF14, KIF23, KIF4A, KIN, KLHL28, KMT2E, KPNA4, KPNB1, KRR1, KRTAP25-1, LAGE3, LAMTOR2, LANCL2, LARS1, LARS2, LAS1L, LEKR1, LEPR, LETM1, LGALS8, LGALSL, LGI2, LIAS, LIG1, LIPT2, LONP1, LONRF1, LRFN5, LRR1, LRRC72, LRRN3, LSG1, LSM10, LSM11, LSM12, LSM2, LSM4, LSM5, LSM6, LSM7, LTO1, LUC7L3, LYRM4, MACC1, MAD2L1, MAD2L2, MAGEB18, MAK16, MAN1A2, MAPKAP1, MARK3, MARS2, MAT2A, MAT2B, MAU2, MAX, MAZ, MBNL1, MBTPS1, MBTPS2, MCAT, MCCC1, MCL1, MCM2, MCM3, MCM3AP, MCM5, MCM6, MCM7, MCPH1, MDN1, MECR, MED11, MED12, MED14, MED16, MED18, MED20, MED22, MED23, MED24, MED27, MED28, MED30, MED31, MED4, MED6, MEF2C, MEN1, MEPCE, METAP1, METTL1, METTL14, METTL16, METTL24, METTL3, MFAP1, MFAP3, MFN2, MIER1, MIOS, MIPEP, MIS12, MLST8, MMGT1, MMS19, MOCS3, MRE11, MRGBP, MROH9, MRPL10, MRPL11, MRPL16, MRPL17, MRPL21, MRPL23, MRPL27, MRPL28, MRPL32, MRPL34, MRPL36, MRPL38, MRPL39, MRPL4, MRPL41, MRPL43, MRPL44, MRPL46, MRPL47, MRPL48, MRPL51, MRPL52, MRPL53, MRPL55, MRPL57, MRPS10, MRPS12, MRPS14, MRPS16, MRPS18A, MRPS18B, MRPS18C, MRPS21, MRPS24, MRPS25, MRPS26, MRPS27, MRPS33, MRPS34, MRPS35, MRPS5, MRTO4, MSTO1, MTA3, MTBP, MTF1, MTG1, MTG2, MTHFD1, MTHFD2L, MTIF2, MTOR, MTREX, MVD, MVK, MXD4, MYB, MYBBP1A, MYC, NAA10, NAA15, NAA20, NAA25, NAA50, NAALADL2, NAMPT, NAPA, NARS1, NAT10, NCAPD2, NCAPG, NCAPG2, NCAPH, NCAPH2, NCBP1, NCBP2, NCEH1, NCLN, NDC1, NDC80, NDOR1, NDST4, NDUFAB1, NECAB1, NEDD1, NELFB, NELFCD, NF1, NFS1, NGDN, NHLRC2, NHP2, NIFK, NIP7, NKAP, NLE1, NLGN4Y, NMD3, NME7, NMNAT1, NMT1, NMT2, NOB1, NOC4L, NOL10, NOL12, NOL6, NOL7, NOL9, NOP16, NOP2, NOP56, NOP58, NOP9, NPLOC4, NPSR1, NPVF, NR2C2AP, NRBP1, NRDE2, NRF1, NRG4, NSF, NSL1, NSMCE1, NSMCE2, NSMCE3, NUBP1, NUBP2, NUCLEOLIN, NUDC, NUDCD3, NUDT21, NUDT6, NUF2, NUP155, NUP160, NUP214, NUP43, NUP85, NUP88, NUP93, NUTF2, NVL, NXF1, NXPH1, NYX, OCIAD1, OGDH, OGT, OIP5, OPA1, ORC1, ORC3, ORC4, ORC5, ORC6, OSBPL3, OSBPL8, OSGEP, OXSM, PA2G4, PABPC1, PAFAH1B1, PAK1IP1, PAM16, PANK1, PAPSS1, PARS2, PASD1, PAX5, PCBP1, PCBP2, PCDHB10, PCDHGB3, PCGF1, PCID2, PCNA, PCYT1A, PCYT2, PDCD11, PDCD2, PDCL, PDGFC, PDK1, PDPK1, PDPN, PDRG1, PDSS1, PDSS2, PELO, PES1, PFAS, PFDN2, PFDN5, PFDN6, PFN1, PFN2, PGD, PGGT1B, PGK1, PGS1, PHB1, PHB2, PHF5A, PIBF1, PIP4K2A, PISD, PKM, PKMYT1, PLCZ1, PLEKHA1, PLK1, PLK4, PMF1, PMM2, PMPCA, PMPCB, PMS2, PMVK, PNKP, PNN, PNO1, PNPT1, POGLUT1, POLA2, POLD1, POLD2, POLD3, POLE, POLG2, POLR1B, POLR1C, POLR1D, POLR1E, POLR1F, POLR1G, POLR1H, POLR2A, POLR2B, POLR2C, POLR2D, POLR2E, POLR2F, POLR2G, POLR2H, POLR2I, POLR3A, POLR3B, POLR3C, POLR3H, POLR3K, POLRMT, POP1, POP4, POP5, POP7, POT1, PPA1, PPA2, PPAN, PPAT, PPCDC, PPCS, PPIE, PPIH, PPIL2, PPIL4, PPP1CB, PPP1R10, PPP1R11, PPP1R12A, PPP1R7, PPP1R8, PPP2CA, PPP2R3C, PPP4C, PPWD1, PRC1, PREB, PRELID3B, PRIM1, PRKAR1A, PRKRIP1, PRMT1, PRMT5, PRORP, PRPF19, PRPF31, PRPF38A, PRPF38B, PRPF4, PRPF6, PRPF8, PSMA1, PSMA2, PSMA3, PSMA4, PSMA5, PSMA6, PSMA7, PSMB1, PSMB2, PSMB3, PSMB4, PSMB6, PSMC2, PSMC3, PSMC4, PSMC5, PSMC6, PSMD11, PSMD12, PSMD2, PSMD3, PSMD4, PSMD6, PSMG3, PSMG4, PSTK, PTAR1, PTBP1, PTBP3, PTCD3, PTGFR, PTPA, PTPMT1, PTPN23, PUF60, PURA, PWP1, PWP2, PYROXD1, PZP, QRSL1, RAB10, RAB11FIP2, RAB6A, RABGGTA, RABGGTB, RACGAP1, RACK1, RAD1, RAD17, RAD50, RAD51, RAD51C, RAD51D, RAE1, RAMP2, RAN, RANGAP1, RAP2B, RASSF6, RB1, RBBP4, RBBP5, RBBP6, RBM14, RBM22, RBM25, RBM39, RBMX, RBSN, RBX1, RC3H2, RCC1, RCL1, RFC2, RFC3, RFC4, RFC5, RFK, RFT1, RFWD3, RGS2, RGS4, RHBDD1, RINT1, RIOK1, RIOK2, RIPK2, RMP64, RNASEH2A, RNASEH2C, RNF113A, RNF138, RNF146, RNF20, RNF217, RNGTT, RNMT, RNPC3, ROBO2, ROMO1, RPA1, RPA2, RPA3, RPAIN, RPAP1, RPE, RPF1, RPF2, RPIA, RPL10A, RPL11, RPL13, RPL14, RPL18, RPL22L1, RPL23, RPL27, RPL27A, RPL28, RPL3, RPL35, RPL36, RPL8, RPLP0, RPLP1, RPLP2, RPP14, RPP21, RPP25L, RPP30, RPP38, RPS11, RPS19, RPS21, RPS23, RPS24, RPS8, RPS9, RPTOR, RPUSD4, RRM1, RRM2, RRN3, RRP1, RRP12, RRP9, RRS1, RSL1D1, RTCB, RTEL1, RTF2, RTN4, RUBCNL, RUNX1, RUVBL1, RUVBL2, SACM1L, SAE1, SAMD15, SAMM50, SAP18, SAP30BP, SARS2, SART3, SASS6, SATL1, SBDS, SBNO1, SCAP, SCGB1C1, SCIN, SCN1A, SCN3A, SCO2, SDAD1, SDE2, SDHA, SDHAF2, SDHB, SDHC, SEC13, SEC23B, SEC61A1, SEC63, SEH1L, SELENOK, SELENOP, SENP8, SEPHS2, SEPSECS, SERPINB12, SERPINB8, SESN1, SESN3, SETD1A, SETD1B, SF1, SF3A1, SF3A2, SF3A3, SF3B1, SF3B2, SF3B3, SF3B4, SF3B5, SF3B6, SHQ1, SI, SIN3A, SINHCAF, SKAP2, SKIC8, SKP1, SLAIN1, SLC16A9, SLC20A1, SLC25A1, SLC25A26, SLC25A3, SLC35A3, SLC35B1, SLC35B4, SLC38A1, SLC38A9, SLC39A12, SLC44A5, SLC4A7, SLC5A6, SLC7A5, SLITRK6, SLU7, SMAP1, SMARCA5, SMARCB1, SMARCE1, SMC1A, SMC2, SMC3, SMC4, SMC5, SMC6, SMG5, SMG6, SMNDC1, SMS, SMU1, SNAP23, SNAPC1, SNAPC2, SNAPC4, SNF8, SNRNP200, SNRNP25, SNRNP27, SNRNP35, SNRNP40, SNRNP70, SNRPA1, SNRPB, SNRPD1, SNRPD2, SNRPD3, SNRPF, SNU13, SNUPN, SNW1, SNX10, SNX16, SNX2, SNX24, SOD1, SOD2, SOX4, SOX5, SP4, SP8, SPC24, SPC25, SPCS2, SPDL1, SPEF2, SPMIP4, SPMIP7, SPOUT1, SPRTN, SPTY2D1, SRBD1, SRCAP, SRP19, SRP54, SRRT, SRSF1, SRSF10, SRSF11, SRSF2, SRSF3, SRSF6, SRSF7, SRY, SSBP1, SSRP1, SSU72, STAG2, STARD3NL, STK11, STN1, STRAP, STRIP1, STX18, STX3, STX5, SUGP1, SULT1B1, SUPT16H, SUPT4H1, SUPT5H, SUPT6H, SUPV3L1, SUZ12, SWAP70, SYMPK, SYS1, SYVN1, TAF1, TAF12, TAF13, TAF1A, TAF1B, TAF1C, TAF6, TAF8, TAMM41, TANGO6, TARS1, TARS2, TAS2R10, TAS2R13, TAS2R14, TAS2R60, TASL, TBCA, TBCB, TBCD, TBL1Y, TBL3, TBP, TBX20, TCOF1, TCP1, TEDC2, TEFM, TELO2, TEN1, TEX30, TFAM, TFB1M, TFB2M, TFRC, THAP11, THAP5, THG1L, THOC2, THOC3, THOC5, THSD7A, TICRR, TIMELESS, TIMM10, TIMM13, TIMM22, TIMM23, TIMM29, TIMM44, TINAG, TINF2, TIPIN, TIPRL, TKT, TLL1, TM9SF3, TMC7, TMEM117, TMEM147, TMEM168, TMEM196, TMEM200A, TMEM243, TMEM244, TMEM258, TMEM41B, TMPRSS15, TMX3, TNFSF4, TNIP3, TNPO1, TNPO3, TOMM22, TOMM40, TONSL, TOP1, TOP3A, TOPBP1, TOX4, TP53RK, TPD52L1, TPI1, TPR, TPRG1, TPRKB, TPT1, TPX2, TRA2B, TRAPPC1, TRAPPC3, TRAPPC5, TRIAP1, TRIM59, TRIO, TRMT112, TRMT5, TRMT6, TRMT61A, TRNT1, TRPM3, TRPM7, TRRAP, TRUB2, TSC1, TSC2, TSC22D2, TSEN34, TSEN54, TSG101, TSLIG1, TSLIG3B, TSPAN3, TSR1, TSR2, TTC1, TTC27, TTC4, TTF1, TTI1, TTI2, TUBB, TUBD1, TUBE1, TUBG1, TUBGCP2, TUBGCP3, TUBGCP4, TUBGCP6, TUFM, TUT1, TXN, TXNL4A, TXNL4B, TXNRD1, TYMS, TYW3, U2AF1, U2AF2, U2SURP, UBA1, UBA2, UBA52, UBE2A, UBE2C, UBE2D3, UBE2I, UBE2M, UBE2N, UBE2T, UBP1, UBTF, UFD1, UMPS, UPF1, UPF2, UQCRC1, UQCRC2, URB2, URI1, URM1, UROD, USP26, USP39, USP5, USP7, USP9Y, UTP11, UTP15, UTP20, UTP23, UTP25, UTP4, UTP6, UTY, UXT, VARS1, VARS2, VBP1, VCP, VHL, VIRMA, VMA12, VMA21, VMA22, VMP1, VPS16, VPS25, VPS28, VPS37A, VPS45, VPS52, VPS53, VRK1, VRK2, WARS1, WARS2, WBP11, WDHD1, WDR1, WDR17, WDR18, WDR24, WDR3, WDR33, WDR43, WDR48, WDR55, WDR7, WDR70, WDR74, WDR75, WDR77, WDR82, WDR83, WEE1, WT1, XAB2, XPO1, XPO4, XRCC2, XRCC3, XRCC5, XRCC6, XRN1, XRN2, YAE1, YAF2, YARS1, YARS2, YJU2, YKT6, YRDC, YY1, ZBTB11, ZBTB17, ZBTB35, ZC3H14, ZCRB1, ZDHHC13, ZDHHC21, ZEB2, ZFX, ZFY, ZMAT2, ZMYND8, ZNF14, ZNF207, ZNF23, ZNF284, ZNF292, ZNF335, ZNF33B, ZNF383, ZNF485, ZNF502, ZNF527, ZNF586, ZNF613, ZNF721, ZNF726, ZNHIT2, ZPR1, ZRSR2, ZSCAN4, ZSCAN9, ZXDB
